Paper: PMC8322464
Source: Rummagene, which extracts columns of genes from supplementary tables. Genes are given as human symbols even where the study used another organism, and not in the table's order.

Column: main.nxml--Tissues
Caption: these identified genes in HP_HY and LP_HY, and HP_Ovary and LP_Ovary are listed in **Table 2**  List of potential candidate genes involved in egg production in hypothalamus and ovary samples of the LP and HP Muscovy duckHypothalamusLPAR2ADORA1OvaryAKT3ADCY5ADCY8MAP3K8PXNPTTG1
Genes (8): ADCY5, ADCY8, ADORA1, AKT3, LPAR2, MAP3K8, PTTG1, PXN

Column: mmc4.xlsx-Sheet1-gene_name
Caption: Supplementary Data S4: List of all DEGs between HP_Ovary and LP_Ovary
Genes (1482): ABAT, ABCA1, ABCB9, ABCC3, ABCC9, ABCG1, ABHD3, ABHD6, ABHD8, ABI3BP, ACAD11, ACADSB, ACKR2, ACOT11, ACSL4, ACSS3, ACTA1, ACTA2, ACTN1, ACTRT2, ACVR1, ACVR2A, ACVRL1, ADAM10, ADAM12, ADAM33, ADAMTS10, ADAMTS5, ADAMTS6, ADAMTS8, ADAMTS9, ADAMTSL2, ADCY5, ADCY8, ADCY9, ADCYAP1R1, ADGRA2, ADGRB1, ADGRB2, ADGRD1, ADGRG7, ADGRL2, ADORA1, ADPRH, ADRA1D, ADRA2A, ADRB1, ADSS1, AFAP1, AFF4, AGBL1, AGL, AHCYL2, AIG1, AKAP13, AKT3, ALDH1A2, ALDH1A3, ALOX5, ALPK3, ALX1, AMH, AMMECR1, AMMECR1L, ANGPT2, ANGPT4, ANK1, ANKIB1, ANKRD10, ANKRD44, ANKRD54, ANKZF1, ANO4, ANO5, ANO8, ANTXR2, ANXA5, AOX1, AP3S2, APAF1, APMAP, APOA1, APP, AQP3, ARGLU1, ARHGAP17, ARHGAP20, ARHGAP28, ARHGAP31, ARHGAP32, ARHGAP45, ARHGEF17, ARHGEF28, ARID1B, ARID5B, ARK2C, ARNT, ARPC5L, ART4, ASAP1, ASAP3, ASB2, ASB9, ASCL1, ASPM, ASXL3, ATF7, ATN1, ATOSB, ATP10A, ATP11A, ATP1B4, ATP6V0D2, ATP6V1C2, ATP7A, ATP8A2, ATPAF2, ATXN1L, B3GNT4, B3GNT7, B3GNT9, B4GALT5, BACH1, BAIAP2L1, BARX1, BAZ2B, BCL2A1, BCL2L11, BCL2L15, BCL6, BCO1, BCOR, BDH2, BEND3, BEND7, BHLHE23, BHLHE40, BIRC6, BLTP1, BMP1, BMPR1B, BRCA2, BRIP1, BRS3, BST1, BTBD19, BTBD9, BTG1, BTK, BUB1B, C1QA, C1QB, C1QC, C1QTNF3, C1QTNF5, C2CD2, C3AR1, CACNA1C, CACNA1D, CACNA1E, CACNA1H, CACNA2D1, CACNA2D3, CACNB1, CADPS, CALB1, CALCB, CAMK1D, CAMK2D, CAMKMT, CANX, CAP2, CAPN11, CAPN5, CAPRIN2, CARD10, CARD9, CARNMT1, CASKIN1, CASP6, CASR, CASZ1, CAV3, CCDC141, CCDC177, CCDC3, CCDC32, CCDC73, CCDC80, CCDC88A, CCN1, CCN2, CCNB2, CCNL1, CCR6, CCR7, CCSER1, CD200R1, CD40, CD44, CD58, CD7, CD74, CD83, CDC20, CDC25A, CDC34, CDH13, CDK6, CDS1, CEBPD, CELF1, CEMIP, CENPM, CENPV, CEP295, CEP350, CEP68, CEP70, CEP85L, CER1, CERCAM, CFAP54, CFAP97D1, CH25H, CHAD, CHADL, CHCHD7, CHD5, CHD6, CHD9, CHGB, CHN2, CHST13, CILP2, CKAP2, CLDN17, CLDN2, CLEC14A, CLIC2, CLMN, CLMP, CLRN3, CLSTN2, CLSTN3, CLYBL, CMKLR2, CNN2, CNNM2, CNTN2, COL12A1, COL17A1, COL18A1, COL25A1, COL26A1, COL27A1, COL4A1, COL4A2, COL4A6, COL5A1, COL5A2, COL7A1, COL8A2, COL9A2, COLEC10, CPEB4, CPLX1, CPN1, CPNE8, CPS1, CRAMP1, CREB1, CREG1, CRHBP, CRIM1, CRIP1, CRISPLD1, CRISPLD2, CRLF2, CROCC, CRTC1, CRYM, CSF1, CSF1R, CSGALNACT1, CSMD2, CSPG4, CTHRC1, CTSA, CTSB, CTSC, CTSH, CTSK, CTSS, CTSZ, CTTN, CWC25, CX3CL1, CXCL8, CXCR6, CYFIP2, CYTL1, DAAM1, DAAM2, DAGLA, DAZL, DBH, DBN1, DBNDD2, DCBLD2, DCC, DCHS1, DCX, DDAH1, DDR2, DDX11, DDX17, DDX5, DECR1, DEF6, DGKH, DHRS11, DHX15, DHX33, DIO2, DIO3, DIPK1B, DIPK2A, DKK2, DLEC1, DLG3, DLGAP2, DMRTA2, DMTF1, DMTN, DNAH1, DNAH17, DNAJB4, DNAJB5, DNAJC12, DNAJC6, DNASE2B, DNTT, DOCK11, DOK2, DOLPP1, DOP1B, DOT1L, DPM2, DPP7, DPY19L3, DPYSL4, DRAM1, DRAM2, DRC1, DRG2, DSP, DUSP4, DYRK3, DYSF, EAPP, EDN1, EDNRA, EEF2K, EFHC2, EFHD2, EFNA5, EFNB2, EFR3B, EGFR, EGR1, EHD4, EIF4G3, ELFN2, ELMO3, ELN, EME1, EML1, EMP1, EMP2, EMX2, ENDOD1, ENKD1, ENOX1, ENOX2, ENPEP, ENPP2, ENPP3, ENTPD1, EOGT, EPB41, EPB41L4A, EPB42, EPCAM, EPDR1, EPHA10, EPHX2, EPHX4, EPM2A, EPS15, EPS8L2, ERAP1, ERBIN, ERICH6, ERMN, ESF1, ESYT2, ETS2, EVC2, EXOC3L2, EYA4, F10, F13A1, FABP2, FABP6, FAM120B, FAM131B, FAM149B1, FAM163A, FAM193A, FAM53B, FAM78A, FAM89A, FANCB, FANCC, FANCE, FAT1, FAT3, FBLIM1, FBLN2, FBLN7, FBN2, FBXL22, FBXL8, FBXO22, FBXO30, FBXO41, FBXW10B, FCHO2, FCSK, FECH, FER1L5, FERMT2, FES, FGD2, FGD4, FGF13, FGF14, FGF19, FGF9, FGFBP2, FGFRL1, FHDC1, FHL5, FHOD3, FILIP1L, FKBP5, FMNL1, FMNL3, FN1, FNBP1, FNBP4, FNDC10, FNDC5, FNTA, FOS, FOSL2, FOXB1, FOXC2, FOXE3, FOXO3, FOXQ1, FRAS1, FRMD6, FRMPD4, FRS2, FRYL, FRZB, FSTL4, FXYD6, FYB1, FZD1, FZD7, G0S2, G6PC2, GABPB2, GABRA2, GABRA5, GABRB2, GABRB3, GADD45B, GALNT5, GALNT9, GALR2, GAREM1, GARNL3, GAS1, GAS6, GBX2, GCC2, GCHFR, GCNT1, GCNT4, GDAP1L1, GEM, GET1, GGACT, GGT7, GHDC, GINS3, GJB3, GK, GLA, GLB1L2, GLCCI1, GLI1, GLI2, GLI3, GLIS1, GMFB, GMIP, GMPR, GNAL, GPA33, GPCPD1, GPER1, GPHN, GPLD1, GPNMB, GPR149, GPR155, GPR157, GPR20, GPR21, GPR34, GPR65, GPR68, GPX1, GPX2, GREB1, GREB1L, GRHL1, GRIA1, GRIK1, GRIP1, GRK7, GSC2, GTPBP2, GUCA1B, GUCY1A1, GUSB, H6PD, HACD1, HACD4, HAGH, HAPLN4, HDAC10, HDAC7, HDC, HEATR5A, HECTD2, HEG1, HELB, HERC1, HERC2, HES4, HGF, HHIPL1, HIGD1A, HIPK1, HIPK3, HIVEP1, HIVEP2, HMMR, HMOX1, HOMER1, HORMAD1, HOXA2, HOXA3, HOXA4, HOXA5, HOXA6, HOXB4, HOXC10, HOXC6, HOXD3, HPGDS, HSBP1L1, HSF4, HSPA12A, HSPB7, HTR1A, HTR1B, HTR1E, HTR2A, HTR2B, HTR2C, HTR5A, HTRA1, HUWE1, HYDIN, HYKK, IDO2, IFI30, IFIH1, IFT52, IGF1, IGFBP4, IGFBP7, IGHMBP2, IGSF10, IGSF11, IGSF6, IL12B, IL15RA, IL18R1, IL18RAP, IL1R2, IL2RG, IL34, IL6R, INA, ING1, INPP5B, INPP5D, INPP5K, INSM1, INTS1, IP6K3, IQCH, IQGAP1, IRAK2, IRF2BP2, IRS4, ISLR, ISYNA1, ITGA1, ITGA2B, ITGA8, ITGAE, ITGAV, ITGB2, ITGB3, ITGB5, ITGB8, ITM2C, ITPR2, ITPR3, ITPRID1, JAK2, JAKMIP3, JMJD4, JPT2, KANK1, KCNB1, KCNB2, KCNE3, KCNJ8, KCNK1, KCNK12, KCNK13, KCNMA1, KCNMB1, KCNMB4, KCNQ2, KCNQ5, KDM6A, KEL, KHDRBS3, KIAA1210, KIAA1755, KIF13A, KIF25, KIF2A, KLF13, KLF6, KLHL17, KLHL21, KLHL29, KLHL32, KMT2C, KMT2E, KNTC1, L3MBTL3, LACC1, LAMA3, LAMA5, LAMP2, LAPTM4B, LAPTM5, LARP1B, LARP6, LCLAT1, LCP1, LCP2, LCT, LFNG, LGMN, LHPP, LHX2, LIF, LIMCH1, LIMD1, LIMS1, LIN28A, LINGO1, LIPA, LIPC, LMCD1, LMF1, LMNTD1, LMO1, LMO2, LNPEP, LNX1, LPCAT3, LPL, LPP, LPXN, LRATD1, LRP1, LRP12, LRP6, LRRC1, LRRC23, LRRC32, LRRC37B, LRRC42, LRRC56, LRRK2, LSAMP, LTBP1, LTV1, LVRN, LY86, LY96, LYN, LZTS2, MACF1, MAD1L1, MAFB, MAN2A1, MANSC4, MAP3K1, MAP3K4, MAP3K6, MAP3K8, MAP4K5, MAP7D1, MAPK4, MAPKAPK2, MARCO, MARF1, MAST3, MATCAP1, MBTD1, MCAM, MCCC2, MCF2, MCM10, MCM2, MCOLN3, MCTP1, MDH1, MED10, MED12L, MEF2D, METAP1D, METTL21C, METTL4, MEX3B, MFGE8, MFNG, MFSD2B, MGARP, MGP, MICAL1, MICAL2, MICAL3, MICALL2, MIXL1, MKRN2, MKX, MMD, MMP11, MMP2, MMP24, MMP7, MMP9, MNAT1, MOB3A, MOB3C, MON2, MORC2, MOXD1, MPEG1, MPL, MPND, MPP1, MPRIP, MPV17L, MPZL2, MRC2, MRPL48, MSANTD2, MSI1, MSTN, MSX2, MTCL2, MTCP1, MTM1, MTMR9, MTNR1B, MTSS2, MXRA8, MYH9, MYL3, MYL9, MYLIP, MYO1F, MYO9B, MYOD1, MYOM2, MYOZ2, NADK2, NASP, NAV3, NBEAL1, NCAPD2, NCKAP1, NCKAP5L, NCOA3, NDUFAF1, NDUFAF6, NECAP1, NEK3, NELL1, NELL2, NET1, NEURL2, NEUROG2, NF1, NFAM1, NFAT5, NFIB, NFIL3, NFKB1, NFKBIZ, NHERF1, NHLRC3, NHS, NHSL3, NID2, NIN, NINJ1, NKX1-1, NLGN4X, NLRX1, NME8, NOC2L, NOVA1, NOXRED1, NPBWR2, NPDC1, NPHP3, NPL, NPR2, NPR3, NPY, NQO2, NR2C1, NR2C2, NR4A1, NR4A3, NRBP2, NRIP3, NRN1L, NRROS, NSMF, NT5C1A, NTNG1, NUDT7, NUSAP1, NXPH2, NYX, OGDHL, OLAH, OLFML2B, ONECUT1, OPRL1, OSBP2, OSGIN1, OSTN, OTOA, OTOGL, OTUD7B, P2RX2, P2RY12, P2RY14, P2RY2, P2RY6, PAAF1, PALM2AKAP2, PAMR1, PANX2, PAPPA, PARP3, PARP6, PARVA, PARVG, PAX2, PAXBP1, PBX1, PCDH11X, PCDH19, PCDH8, PCF11, PCNX4, PCSK2, PCSK5, PCSK7, PDE10A, PDE3B, PDE4B, PDE4D, PDE5A, PDE6B, PDE6C, PDE7B, PDGFRB, PDIA5, PDLIM3, PDLIM7, PEAK1, PENK, PERP, PFKM, PFKP, PGR, PGRMC1, PHF20L1, PHF24, PHIP, PHKA1, PHOSPHO1, PHTF1, PIEZO1, PIK3C2B, PIK3C2G, PIK3R1, PIK3R6, PIM1, PIP5K1A, PITX1, PKD1, PKD2, PKP1, PLA2G4B, PLA2R1, PLAC9, PLAGL1, PLBD2, PLCD3, PLCL1, PLCL2, PLEC, PLEKHA3, PLEKHG5, PLEKHG7, PLEKHO1, PLK3, PLPPR1, PLTP, PLXNB2, PLXNC1, PM20D2, PODXL, POFUT4, POLI, POLK, POSTN, PPARG, PPFIA1, PPFIBP1, PPIF, PPP1R12A, PPP1R7, PPP2R2C, PPP3CB, PPP4R3A, PRDM8, PRELP, PREP, PRG4, PRIMA1, PRIMPOL, PRKAR1B, PRKAR2B, PRKCE, PRKD1, PRKX, PROS1, PRR16, PRR5, PRR7, PRRC2B, PRRX2, PRSS35, PRUNE2, PSCA, PSEN1, PTAFR, PTBP2, PTCHD3, PTGDR, PTGER2, PTGR1, PTK2B, PTK7, PTP4A3, PTPN23, PTPN4, PTPN6, PTPN9, PTPRD, PTPRS, PTTG1, PURG, PUS7L, PVALB, PXDN, PXN, QTGAL, RAB19, RAB31, RAB39B, RAB3B, RAB8A, RACGAP1, RAD21L1, RAD54L, RALGAPA2, RAMP1, RANBP3L, RANBP9, RAP1GAP2, RAP2A, RASA2, RASD1, RASGRF2, RAVER2, RBFOX2, RBL2, RBM12B, RBM20, RBM38, RBM47, RBM48, RBPMS, RC3H2, RCC2, REEP6, REL, REST, RETSAT, REV3L, REXO5, RFESD, RFLNB, RGS1, RGS11, RGS2, RGS7, RHAG, RHO, RIC8A, RIMS1, RIMS3, RIPK4, RMDN3, RNASET2, RNF128, RNF222, RNF26, RNF44, RO60, ROR1, ROR2, RP2, RPH3AL, RPS6KA3, RPS6KA5, RPS8, RREB1, RRP8, RSPO2, RTN4R, RUNDC3B, RUNX1, RUNX2, RXRA, S100Z, SAMD11, SAMHD1, SARM1, SATB2, SBNO1, SBNO2, SBSPON, SCAF4, SCARF2, SCD5, SCG2, SCG3, SCN8A, SCPEP1, SCUBE1, SDHAF4, SEC22B, SELENOM, SEMA3C, SEMA4A, SEMA5B, SEMA6C, SENP8, SERINC5, SERPINB1, SERPINC1, SERPINH1, SERTAD2, SESN3, SESTD1, SEZ6, SF3A2, SF3B1, SFPQ, SFRP4, SFT2D3, SGCE, SGCZ, SGK2, SGSM3, SH3BGRL2, SH3BP2, SH3D19, SH3GL2, SH3GLB2, SH3KBP1, SH3PXD2A, SH3PXD2B, SHANK3, SHLD1, SHPK, SIDT1, SIGIRR, SIGLEC15, SIK1, SIM1, SLA, SLBP, SLC12A5, SLC13A1, SLC15A2, SLC16A1, SLC17A9, SLC18A2, SLC19A1, SLC19A2, SLC1A3, SLC20A2, SLC25A16, SLC25A26, SLC25A4, SLC25A51, SLC2A8, SLC35E4, SLC35F3, SLC35F4, SLC37A2, SLC38A1, SLC38A2, SLC38A6, SLC39A14, SLC39A8, SLC44A1, SLC45A1, SLC46A2, SLC49A3, SLC4A3, SLC4A4, SLC51A, SLC5A9, SLC60A1, SLC66A3, SLC68A1, SLC6A15, SLC6A6, SLC7A3, SLC7A6, SLC8A1, SLC9B2, SLCO2A1, SLCO4A1, SLCO5A1, SLIT2, SLX9, SMAD2, SMAD5, SMAD9, SMAGP, SMCHD1, SMIM32, SMOC2, SMOX, SNAPC1, SNED1, SNORC, SNTA1, SNX10, SNX13, SOCS4, SOCS5, SON, SORBS2, SORCS2, SORL1, SOST, SOX14, SOX21, SOX4, SP9, SPAG16, SPARC, SPATA17, SPATA4, SPEN, SPG7, SPI1, SPON1, SPON2, SPP1, SPPL2A, SPRED1, SPRY4, SREBF1, SREK1, SRGAP2, SRSF5, SRSF6, SRXN1, ST14, ST3GAL4, ST6GAL1, ST6GALNAC1, STAB1, STAC, STARD13, STARD7, STARD9, STK17A, STK26, STK31, STMN4, STOM, STOX2, STRN4, STS, STX3, SULF2, SUN2, SUSD3, SUSD4, SVEP1, SYK, SYNDIG1L, SYNM, SYNPO2, SYNPO2L, SYT16, SYT17, SYT6, SYT9, SYTL4, TAC1, TACC2, TAP2, TAPT1, TARBP1, TASOR2, TBC1D1, TBC1D10A, TBC1D8, TBPL2, TBX20, TBX3, TBXA2R, TBXAS1, TCF24, TCF7L1, TCIRG1, TCP11L2, TDG, TEAD1, TEAD3, TEDC1, TEF, TENM4, TENT5A, TES, TET1, TET2, TEX47, TF, TFEB, TFPI2, TGFBI, TGM2, TGM4, THBS1, THEMIS, THEMIS2, THRAP3, THSD7A, THSD7B, TIAL1, TIAM2, TIMM9, TK1, TLCD2, TLR3, TM4SF19, TM6SF1, TMBIM1, TMBIM4, TMC3, TMEM123, TMEM140, TMEM200A, TMEM200C, TMEM204, TMEM243, TMEM245, TMEM25, TMEM254, TMEM268, TMEM272, TMEM278, TMEM53, TMEM71, TMEM74, TMEM86A, TMOD4, TMPRSS6, TMTC4, TNC, TNFAIP6, TNFRSF11A, TNFRSF17, TNFRSF18, TNFSF10, TNFSF11, TNFSF13B, TNK2, TNR, TNS1, TOB1, TOPORS, TP63, TP73, TPH2, TPPP3, TRAF4, TRAF5, TRAK2, TRHDE, TRIM71, TRIO, TRIP4, TRMT10C, TRPC4, TRPC6, TRPM7, TRPS1, TRPV3, TSPAN12, TSPAN14, TSPAN32, TSPAN8, TSPEAR, TSTD2, TTBK1, TTBK2, TTC12, TTC17, TTLL1, TTLL10, TTLL9, TTPA, TUB, TUBB1, TUT4, U2SURP, UACA, UBASH3B, UBE2J1, UBE2O, UBR4, UGCG, UNC13B, UNC5C, UNC80, UNC93B1, UNKL, URB1, USB1, USP18, USP34, USP35, UTS2B, VAC14, VAMP4, VAT1L, VAV1, VCL, VDR, VIPR2, VPS37C, VPS37D, VPS53, VSIG4, VSIR, VTCN1, VTN, VWC2L, VWCE, VXN, WDFY3, WDFY4, WDR1, WDR89, WIF1, WNK4, WSB1, WWP1, XCR1, XIRP1, XKRX, XRCC2, XRCC3, YEATS4, ZAR1, ZAR1L, ZBED4, ZBTB21, ZBTB34, ZBTB37, ZBTB41, ZBTB43, ZBTB48, ZBTB6, ZC2HC1C, ZC3H12B, ZDHHC17, ZDHHC21, ZDHHC22, ZDHHC8, ZER1, ZFC3H1, ZFHX4, ZFX, ZNF148, ZNF236, ZNF385D, ZNF462, ZNF469, ZNF512B, ZNF711, ZNFX1, ZP1, ZP4, ZSWIM6, ZZEF1

Column: mmc3.xlsx-Sheet1-GENE_NAME
Caption: Supplementary Data S3: List of all DEGs between HP_HY and LP_HY
Genes (394): A4GNT, ABAT, ABCG4, ACOT11, ACOT13, ACSL1, ACTC1, ADORA1, AGL, AJM1, ANK2, APCDD1, APTX, ARFGAP2, ARHGAP28, ARHGAP31, ARMC3, ARPC5L, ARRB1, ARSJ, ASB5, ASDURF, ASTN1, ATOH8, ATP10D, ATP2C1, ATP7B, B3GALNT1, B4GALNT3, BARHL1, BMP1, BOK, BRI3BP, BTG4, CALB1, CALML4, CAMK1, CAV3, CBLIF, CCDC13, CCDC3, CCDC86, CCN3, CCN4, CCND1, CD58, CDC14B, CDC20, CDK19, CEP83, CERKL, CFAP92, CHAT, CHRNA7, CHST2, CITED4, CKAP2, CLASP2, CNGA2, CNKSR3, COBL, COL11A1, COL27A1, COL9A1, CORO2A, CTBP2, CTHRC1, CTU2, DACH1, DACT1, DCP2, DDIT3, DENND3, DHX38, DLX5, DMRT2, DMRTA2, DNAAF1, DNAH5, DPM1, DSP, DYNLT4, DYSF, EIF3H, EIF4A3, ENTPD2, EOMES, EPB42, EPHA3, ESR2, ETS1, EVX1, EVX2, EXOSC8, FAM110B, FAM13C, FAS, FEM1C, FER1L5, FGFBP2, FHDC1, FNBP1, FOSL2, FOXD2, FRMD4A, FRMPD4, FRYL, FSHR, FZD9, GABRB1, GADD45B, GATD1, GDA, GFI1B, GFRA1, GHRH, GHSR, GJA1, GJD4, GLI3, GNG2, GPC4, GPSM1, GRAMD2A, GREB1L, GRIN2A, GRIN2C, GRM2, GRM3, GSG1L, HCN1, HDAC10, HDAC8, HELB, HEYL, HIC2, HIGD1A, HIGD2A, HMGB2, HOMER3, HOXA5, HOXB5, HYLS1, IGDCC4, IGF2, IL17RA, IL34, IL4I1, INSM1, INTS9, IP6K2, ISM1, ITGB5, ITIH2, ITPR3, JAKMIP3, JMJD4, JUN, JUP, KAT2B, KCNE5, KCNG4, KCNJ3, KCNS2, KEL, KIF12, KIF20B, KIF25, KNG1, LACTBL1, LAMA3, LARP7, LCLAT1, LDB3, LGALS1, LHPP, LHX2, LPAR2, LPL, LRFN2, MAB21L1, MAP7D3, MAPKBP1, MARCO, MATCAP1, MC5R, MCM10, MDK, MEOX2, METRNL, MFAP2, MGAT2, MGAT4A, MGAT4D, MGLL, MKNK1, MME, MND1, MTCL3, MTFP1, MTMR14, MTRF1L, MUSK, MXRA8, MYBL2, MYO15B, NAB2, NALF1, NARF, NAV2, NDUFAF8, NEURL2, NEUROD2, NEUROD6, NEXN, NFIA, NFKBIE, NFYC, NHERF1, NKX2-4, NLGN4X, NMRAL1, NOBOX, NPSR1, NR4A1, NR4A3, NT5C1A, NTNG2, OCA2, OLFM1, OPTC, ORAI2, OTOP2, OTOS, OVCA2, OXTR, P2RX1, P2RX5, PANX1, PAX5, PBX1, PCCA, PDE9A, PERP, PFKM, PHPT1, PLCB2, PLCE1, PLPP5, PLSCR5, PLXDC1, PLXNA2, PNRC1, POC1A, POLG, POLR2J, POU4F1, PPCDC, PPDPF, PPFIBP1, PPIG, PPP1R1C, PRMT8, PROC, PSIP1, PTCHD1, PTCRA, PTN, PTPN13, PTPRS, PVALB, RADIL, RBM26, RBPMS, REPS2, RET, RFXAP, RGS17, RHBDL1, RHOF, RIPOR1, RIPOR3, RPA2, RPL31, RPL38, RPL7, RPL8, RPS3, RPS6, RPS6KC1, RSKR, RSL24D1, RUNX1T1, SALL4, SAMD3, SAXO6, SC5D, SCLY, SDC4, SEBOX, SERPINA10, SERTM1, SETD1B, SFMBT1, SFMBT2, SGIP1, SGPP1, SGSM3, SHROOM2, SIX3, SKOR1, SKOR2, SLC24A2, SLC25A27, SLC25A34, SLC25A40, SLC30A10, SLC35C1, SLC39A8, SLC41A1, SLC46A1, SLC7A9, SLC9A2, SMC4, SNRK, SNRPB2, SNW1, SOX5, SPART, SPECC1, SPG21, SPSB3, SRP72, SRRM4, ST3GAL1, STARD6, STARD9, STC2, STK31, STK35, STON1, STXBP4, STYXL1, SUSD3, SYBU, SYNDIG1, SYT12, TAGAP, TANC2, TBL1XR1, TCFL5, TENT4B, TGFBR2, TGFBR3, THSD1, THSD4, TMEM100, TMEM186, TMEM71, TMIE, TNRC6C, TOB2, TRAK2, TRIM35, TRPC3, TRPM1, TTC19, TTC8, TTC9, UBE2B, UNC5C, UNC93A, USB1, VAMP4, VIL1, VPS39, VSIG10L2, WBP2, WDR24, WIPF3, WT1, XDH, XKR6, XPO7, XYLT1, YBX1, ZAR1L, ZBTB14, ZBTB47, ZIC3, ZIC4, ZMAT5, ZMYND19, ZNF366
